Paper: PMC12506462
Gene lists read by software from the paper's tables and supplementary files (Rummagene). Names were converted to human gene symbols, whatever the organism studied; row order is not kept.

Column: jitc-13-10-s004.xlsx-Gene_signature-Unnamed_2
Genes (13): ADI1, ADK, AIFM1, AK3, AKT1, ALDH1A3, B2M, C1QA, HIF1A, IL4R, STAT1, TAP1, TGFBR1

Column: jitc-13-10-s004.xlsx-Gene_signature-Unnamed_3
Genes (13): AHCY, AKT1, AKT2, ALDH3A1, ALOX15, ANGPT2, ARNT, B2M, C1QB, IL6ST, ISG15, NCF2, SMAD7

Column: jitc-13-10-s004.xlsx-Gene_signature-Unnamed_4
Genes (13): AHCYL1, AKT2, AKT3, ALDH3B1, APOL1, ARL14, C1QC, CAMK2A, IFIT1, SLC2A1, STAT1, TAP2, TGFB1

Column: jitc-13-10-s004.xlsx-Gene_signature-Unnamed_5
Genes (13): AHCYL2, AKT3, ALDH3B2, APOL2, AREG, ARG1, C1R, CAMK2B, IL1R1, MR1, MX1, SMURF2, VEGFA

Column: jitc-13-10-s004.xlsx-Gene_signature-Unnamed_6
Genes (13): AMD1, AOC2, APAF1, APOL3, BTC, C1S, CA2, CAMK2D, CSF2RB, IFIT3, PSMC5, SMURF1, TGFB1

Column: jitc-13-10-s004.xlsx-Gene_signature-Unnamed_7
Genes (12): AOC3, APIP, APOL6, ATM, BMPR2, C2, CAMK2G, CD19, IFI35, PSME2, SOCS3, TGFB2

Column: jitc-13-10-s004.xlsx-Gene_signature-Unnamed_8
Genes (13): ATF3, BAD, BHMT, C3, CCL13, CD28, CD44, DDC, IRF7, PSMA4, SKIL, STAT3, TGFB3

Column: jitc-13-10-s004.xlsx-Gene_signature-Unnamed_9
Genes (13): BAX, BCL2A1, C3AR1, CBS, CCL14, CD80, CIITA, GOT1, IFIT2, OSMR, PDGFB, SEC24C, SKI

Column: jitc-13-10-s004.xlsx-Gene_signature-Unnamed_10
Genes (13): ACVR1, BCL2, BIRC3, C4A, CCL18, CD86, CDO1, FCGR1A, GOT2, HLA-A, IL2RG, OAS2, TGFA

Column: jitc-13-10-s004.xlsx-Gene_signature-Unnamed_11
Genes (11): BCL2L1, C4B, CCL15, CCL2, CD36, CTH, EGF, HPD, IFNGR1, PMEPA1, TAP1

Column: jitc-13-10-s004.xlsx-Gene_signature-Unnamed_12
Genes (12): BID, C4B_2, CCL17, CCL23, DNMT1, EGFR, EIF2AK2, GBP1, IL4I1, NCOR2, PDIA3, TYK2

Column: jitc-13-10-s004.xlsx-Gene_signature-Unnamed_13
Genes (12): BIRC2, C4BPA, CCL19, CCL26, CYBA, DNMT3A, EPGN, GBP2, IL13RA1, MAOA, RSAD2, SERPINE1

Column: jitc-13-10-s004.xlsx-Gene_signature-Unnamed_14
Genes (12): BIRC3, C4BPB, CCL20, CCL3, DNMT3B, ERBB2, GBP3, JUNB, MAOB, MX2, PSMA2, TLR2

Column: jitc-13-10-s004.xlsx-Gene_signature-Unnamed_15
Genes (12): C5, CAPN1, CCL22, CCL4, DNMT3L, ERBB3, GBP4, IFNGR2, IRF1, MIF, PSME3, SMAD1

Column: jitc-13-10-s004.xlsx-Gene_signature-Unnamed_16
Genes (11): C5AR1, CAPN2, CCL5, ENOPH1, ERBB4, GBP5, IL10RB, NAA80, OAS3, PSMA7, SMAD6

Column: jitc-13-10-s004.xlsx-Gene_signature-Unnamed_17
Genes (12): BCAP31, C5AR2, CASP10, CCL7, CCL8, EREG, GBP6, GOT1, IL6, PAH, PPP1R15A, TNFSF10

Column: jitc-13-10-s004.xlsx-Gene_signature-Unnamed_18
Genes (11): C6, CASP3, CCR7, ESR1, GBP7, GOT2, IL1R2, IRF9, PRDX6, PSMB10, TGIF1

Column: jitc-13-10-s004.xlsx-Gene_signature-Unnamed_19
Genes (12): C7, CASP6, CD163, CXCL10, ESR2, FURIN, HLA-A, IL3RA, IL4I1, PSMA5, TAT, TNFRSF1B

Column: jitc-13-10-s004.xlsx-Gene_signature-Unnamed_20
Genes (10): C8A, CASP7, CD1A, FGF1, HLA-A, IFI44, IFNAR1, LDHA, PSMA3, SMAD3

Column: jitc-13-10-s004.xlsx-Gene_signature-Unnamed_21
Genes (11): BST2, C8B, CASP8, CD1B, CYBB, FGF10, FKBP1A, HLA-A, LDHAL6A, SIGLEC1, TNFRSF1A

Column: jitc-13-10-s004.xlsx-Gene_signature-Unnamed_22
Genes (11): C8G, CASP9, CD200R1, FCGR2A, FGF16, HLA-A, LDHAL6B, MAP3K7, MYD88, PSMD4, XAF1

Column: jitc-13-10-s004.xlsx-Gene_signature-Unnamed_23
Genes (11): ACVR1B, BMPR1A, C9, CD80, CFLAR, FCGR1A, FGF17, HLA-A, LDHB, MSR1, SP110

Column: jitc-13-10-s004.xlsx-Gene_signature-Unnamed_24
Genes (11): CD19, CD86, CHP1, CSF3R, CTNNB1, FGF18, HLA-B, LDHC, MSR1, OASL, SEC24D

Column: jitc-13-10-s004.xlsx-Gene_signature-Unnamed_25
Genes (10): CD46, CHP2, FGF19, HIPK2, HLA-B, ITGB3, MAT1A, MRC1, PSMB11, PSMB8

Column: jitc-13-10-s004.xlsx-Gene_signature-Unnamed_26
Genes (10): CD36, CD55, CHUK, FGF2, HLA-B, IFI44L, KLF10, MAT2A, MT-CO2, REG1A

Column: jitc-13-10-s004.xlsx-Gene_signature-Unnamed_27
Genes (10): BMP2, CD59, CERK, CSF2RB, CXCL1, FGF20, HLA-B, IFITM3, MAT2B, VCAN

Column: jitc-13-10-s004.xlsx-Gene_signature-Unnamed_28
Genes (11): A2M, CD81, CHN2, CX3CL1, CYCS, DDX60, ENG, FGF22, HLA-B, MPST, PSMC6

Column: jitc-13-10-s004.xlsx-Gene_signature-Unnamed_29
Genes (11): APC, CFB, CLEC4A, CSF2RA, CXCL10, DFFA, FGF23, HLA-B, LGALS3BP, MTAP, NCF1

Column: jitc-13-10-s004.xlsx-Gene_signature-Unnamed_30
Genes (10): B2M, CFD, CXCL11, DFFB, FGF3, GBP4, HLA-C, IL15RA, MTR, PPM1A

Column: jitc-13-10-s004.xlsx-Gene_signature-Unnamed_31
Genes (11): CFH, CTSC, CXCL13, ENDOD1, ERAP1, FGF4, HLA-C, IRF8, IRF9, SDS, XIAP

Column: jitc-13-10-s004.xlsx-Gene_signature-Unnamed_32
Genes (11): CDH1, CFHR1, CTSD, CXCL9, ENDOG, FGF5, HLA-C, PDGFC, PSMB9, SMS, TAPBP

Column: jitc-13-10-s004.xlsx-Gene_signature-Unnamed_33
Genes (10): CFHR2, CXCR4, EXOG, FGF6, HAX1, HLA-C, ID1, NCF4, PML, SRM

Column: jitc-13-10-s004.xlsx-Gene_signature-Unnamed_34
Genes (11): BAK1, CD302, CFHR3, EDN1, FADD, FGF7, HLA-DPA1, IFIH1, LEFTY2, PSMD6, TAT

Column: jitc-13-10-s004.xlsx-Gene_signature-Unnamed_35
Genes (10): ABCB9, CD209, CDKN1C, CFHR4, EBI3, FAS, FGF8, HLA-DPA1, TRDMT1, UBE2L6

Column: jitc-13-10-s004.xlsx-Gene_signature-Unnamed_36
Genes (10): CFHR5, CLEC7A, FASLG, FCGR1A, FGF9, HLA-DPA1, IFI27, INHBE, PSMA8, TRIM33

Column: jitc-13-10-s004.xlsx-Gene_signature-Unnamed_37
Genes (9): ADAR, CD207, CFI, CRLF2, EGR2, FGFR1, HLA-DPA1, IKBKB, RAB31

Column: jitc-13-10-s004.xlsx-Gene_signature-Unnamed_38
Genes (10): CFP, F13A1, FGFR2, GADD45G, HLA-DPA1, IKBKG, LY6E, PSMB1, TJP1, TNFRSF1B

Column: jitc-13-10-s004.xlsx-Gene_signature-Unnamed_39
Genes (10): CD14, CLU, FCER2, FGFR3, GBP1, HLA-DPA1, IL1A, PSMD8, SLC20A1, STAT2

Column: jitc-13-10-s004.xlsx-Gene_signature-Unnamed_40
Genes (10): CDK9, COLEC10, CXCL9, FGFR4, FGL2, HESX1, HLA-DPA1, IL1B, PSMB3, PTPN1

Column: jitc-13-10-s004.xlsx-Gene_signature-Unnamed_41
Genes (10): COLEC11, FLT3, FN1, HLA-DPA1, HLA-DPB1, ID3, IL10RA, IL1R1, PSMB9, PTPN2

Column: jitc-13-10-s004.xlsx-Gene_signature-Unnamed_42
Genes (10): CPB2, FLT3LG, GAS7, HLA-DPB1, HSD11B1, IL1B, IL1RAP, NOG, PLA2G4A, PSMD1

Column: jitc-13-10-s004.xlsx-Gene_signature-Unnamed_43
Genes (10): ARID4B, CPN1, CSF1, FRS2, HLA-DPB1, IL3, ITGB5, P2RY13, TRIM21, XAF1

Column: jitc-13-10-s004.xlsx-Gene_signature-Unnamed_44
Genes (10): CPN2, FYN, HEXB, HLA-DPB1, IFNGR2, IGFBP4, IL18R1, IL3RA, ITGAV, USP18

Column: jitc-13-10-s004.xlsx-Gene_signature-Unnamed_45
Genes (10): CALR, CR1, GAB1, HLA-DPB1, HNMT, ID2, IL12A, IRAK1, PTGS2, TNF

Column: jitc-13-10-s004.xlsx-Gene_signature-Unnamed_46
Genes (10): CR2, EPSTI1, GAB2, HLA-DPB1, HMOX1, IL12B, IRAK2, PF4, PPP1CA, PSMA6

Column: jitc-13-10-s004.xlsx-Gene_signature-Unnamed_47
Genes (10): C1S, CRP, CXCL13, GRB2, HLA-DPB1, HRH1, IL15, IRAK3, PSME4, SPTBN1

Column: jitc-13-10-s004.xlsx-Gene_signature-Unnamed_48
Genes (9): ELANE, HBEGF, HLA-DQA1, HS3ST1, IL15RA, IRAK4, RIGI, SAR1B, WWTR1

Column: jitc-13-10-s004.xlsx-Gene_signature-Unnamed_49
Genes (10): ABCB1, BCAR3, F2, FAS, HGF, HLA-DQA1, HS3ST2, IL15, IL1B, MAP3K14

Column: jitc-13-10-s004.xlsx-Gene_signature-Unnamed_50
Genes (9): FCN1, HLA-DQA1, ICOS, IDO1, IL17RA, MYD88, NLRC5, SEC24B, THBS1

Column: jitc-13-10-s004.xlsx-Gene_signature-Unnamed_51
Genes (10): CXCL10, FCN2, FNTA, HLA-DQA2, IER3, IGF1, IL23A, NFKB1, NMI, PSMB4

Column: jitc-13-10-s004.xlsx-Gene_signature-Unnamed_52
Genes (10): FCN3, HDAC1, HLA-DQA2, IDO1, IL10, IL1RAP, IL2RA, IL9R, NFKBIA, PSMB8

Column: jitc-13-10-s004.xlsx-Gene_signature-Unnamed_53
Genes (9): GZMM, HLA-DQA2, IL33R, IL6, NGF, PSMB10, PSMD13, STAM2, UBE2D3

Column: jitc-13-10-s004.xlsx-Gene_signature-Unnamed_54
Genes (9): CXCL11, HLA-DQA2, IL27RA, IL33, IL7R, LTBP2, NTRK1, SEC31A, TNFRSF12A

Column: jitc-13-10-s004.xlsx-Gene_signature-Unnamed_55
Genes (9): ABCB4, HLA-DQA2, IDO1, INS, ITGB7, LIPA, PIK3CA, RHOA, STAT2

Column: jitc-13-10-s004.xlsx-Gene_signature-Unnamed_56
Genes (8): HLA-DQA2, HMOX1, INHBA, INSR, LTA4H, PIK3CB, PSMF1, SAMHD1

Column: jitc-13-10-s004.xlsx-Gene_signature-Unnamed_57
Genes (8): HERC6, HLA-DQA2, IRAK1, LEPR, LYVE1, NOS2, PIK3CD, PSMC2

Column: jitc-13-10-s004.xlsx-Gene_signature-Unnamed_58
Genes (8): CBL, CMPK2, HLA-DQA2, IRAK4, IRF1, MAF, PIK3CG, PSMA1

Column: jitc-13-10-s004.xlsx-Gene_signature-Unnamed_59
Genes (8): CD9, HLA-C, HLA-DQB1, IRS1, MARCO, MS4A4A, PIK3R1, SAMD9L

Column: jitc-13-10-s004.xlsx-Gene_signature-Unnamed_60
Genes (8): CXCL3, HLA-DQB1, IRS2, MS4A6A, OAS2, PIK3R2, RTP4, SEC13

Column: jitc-13-10-s004.xlsx-Gene_signature-Unnamed_61
Genes (8): HLA-DQB1, KIT, OASL, P2RY14, PIK3R3, PSMD12, PTPN2, TGFB1

Column: jitc-13-10-s004.xlsx-Gene_signature-Unnamed_62
Genes (8): CANX, HLA-DQB1, KITLG, LPAR6, MAP3K8, NAMPT, PARP14, PIK3R5

Column: jitc-13-10-s004.xlsx-Gene_signature-Unnamed_63
Genes (8): AZGP1, HLA-DQB2, ITGA4, KL, PDGFA, PPARG, PPP3CA, TNFAIP2

Column: jitc-13-10-s004.xlsx-Gene_signature-Unnamed_64
Genes (8): ABCB5, CD38, HLA-DQB2, IFITM2, KLB, PFKP, PPP3CB, SELENOP

Column: jitc-13-10-s004.xlsx-Gene_signature-Unnamed_65
Genes (8): FCER1G, HLA-DQB2, JUN, LCK, PLA1A, PLSCR1, PPP3CC, SLCO2B1

Column: jitc-13-10-s004.xlsx-Gene_signature-Unnamed_66
Genes (7): HLA-DQB2, MAPK1, PPP3R1, PSMA2, PSMC1, SLC38A6, SOCS1

Column: jitc-13-10-s004.xlsx-Gene_signature-Unnamed_67
Genes (8): ACVRL1, CASP1, HLA-DQB2, MAPK3, PPP3R2, PSMB9, PSMD10, SLC4A7

Column: jitc-13-10-s004.xlsx-Gene_signature-Unnamed_68
Genes (7): HLA-DQB2, ICAM1, MET, PIM1, PRKACA, PSMD5, PSME2

Column: jitc-13-10-s004.xlsx-Gene_signature-Unnamed_69
Genes (7): HLA-DQB2, MYD88, PRKACB, PTX3, SEC24A, TNFRSF21, WARS1

Column: jitc-13-10-s004.xlsx-Gene_signature-Unnamed_70
Genes (6): HLA-DQB2, NRG1, PIK3R5, PRKACG, PSME1, SLCO5A1

Column: jitc-13-10-s004.xlsx-Gene_signature-Unnamed_71
Genes (8): GRB2, HLA-DRA, HLA-E, ISG20, LOC102723407, NRG2, PRKAR1A, SLC2A6

Column: jitc-13-10-s004.xlsx-Gene_signature-Unnamed_72
Genes (7): ERAP2, HLA-DRA, IRF1, IRF2, NRG3, PRKAR1B, SLC31A2

Column: jitc-13-10-s004.xlsx-Gene_signature-Unnamed_73
Genes (6): DNTT, HLA-DRA, NRG4, PRKAR2A, PSMD2, TRIM14

Column: jitc-13-10-s004.xlsx-Gene_signature-Unnamed_74
Genes (6): CSF2, FCGR1A, HLA-DRA, PDGFA, PRKAR2B, PSMD7

Column: jitc-13-10-s004.xlsx-Gene_signature-Unnamed_75
Genes (5): HLA-DRA, IL2RA, LNPEP, PDGFB, PRKX

Column: jitc-13-10-s004.xlsx-Gene_signature-Unnamed_76
Genes (6): HLA-DRA, HLA-F, PDGFRA, PTPN11, RELA, SOCS3

Column: jitc-13-10-s004.xlsx-Gene_signature-Unnamed_77
Genes (6): HLA-DRA, IL12RB1, JAK2, PDGFRB, PSMD14, RIPK1

Column: jitc-13-10-s004.xlsx-Gene_signature-Unnamed_78
Genes (6): CCR1, HLA-DMA, HLA-DRB1, PHLPP1, PSMB2, TNF

Column: jitc-13-10-s004.xlsx-Gene_signature-Unnamed_79
Genes (6): CNTFR, HLA-DRB1, IFI30, PARP12, PHLPP2, TNFRSF10A

Column: jitc-13-10-s004.xlsx-Gene_signature-Unnamed_80
Genes (6): HLA-DRB3, PIK3AP1, PLA2G2A, PSMD3, TNFAIP6, TNFRSF10B

Column: jitc-13-10-s004.xlsx-Gene_signature-Unnamed_81
Genes (6): CXCL9, HFE, HLA-DRB3, PIK3CA, TNFRSF10C, TRIM26

Column: jitc-13-10-s004.xlsx-Gene_signature-Unnamed_82
Genes (6): CD44, HLA-DRB4, PIK3CB, PSMB6, TNFRSF10D, VCAM1

Column: jitc-13-10-s004.xlsx-Gene_signature-Unnamed_83
Genes (6): CD274, HLA-DRB4, IL7, PIK3CD, PSMB7, TNFRSF1A

Column: jitc-13-10-s004.xlsx-Gene_signature-Unnamed_84
Genes (6): ACE, CIITA, CXCL11, HLA-DRB5, PIK3R1, TNFSF10

Column: jitc-13-10-s004.xlsx-Gene_signature-Unnamed_85
Genes (6): CCL7, HLA-E, NAMPT, PIK3R2, PSMC4, TP53

Column: jitc-13-10-s004.xlsx-Gene_signature-Unnamed_86
Genes (6): HLA-E, HLA-G, LTB, PIK3R3, SELP, TRADD

Column: jitc-13-10-s004.xlsx-Gene_signature-Unnamed_87
Genes (6): GPR18, HLA-E, IL17RB, PIP4K2A, PSMD9, TRAF2

Column: jitc-13-10-s004.xlsx-Gene_signature-Unnamed_88
Genes (6): CD36, FPR1, HLA-E, PIP4K2B, PSMB5, XIAP
